Source: Rummagene, which extracts columns of genes from supplementary tables. Genes are given as human symbols even where the study used another organism, and not in the table's order.

Genes (12): HRNR, RPTN, LCE4A, SPRR4, LCE2C, TCHHL1, LCE5A, S100A16, SPRR3, S100A3, TCHH, FLG2
Column: 41598_2020_Article_59627.nxml--Gene
Caption: members of the S100 fused type proteins (SFTP) family were evaluated, such as CRNN, FLG**2**  ALL EDC LOFs identified in the AD setFLG2HRNRLCE2CLCE4ALCE5ARPTNS100A16S100A3SPRR3SPRR4TCHHTCHHL1

Paper: PMC7026049
